Gene lists read by software from the paper's tables and supplementary files (Rummagene). Names were converted to human gene symbols, whatever the organism studied; row order is not kept.

Genes (25): TET1, NPAT, PKD2L1, FRG2C, GMIP, HSDL2, SMPD3, TMEM266, GDF11, CXADR, TCEAL3, CAND2, BTN1A1, BFAR, POLR2J2, ESPN, HMCES, SUCO, HS6ST1, PAK2, DNAAF5, STAG3, TBX21, SLIT3, NUTM2G
Column: 1471-2377-13-196-S1.docx-0-Gene
Caption: our previous work, whole exome capture and high-throughput sequencing technology were carried out in **1**  Additional file 1: Table S1Candidate variants from exome sequencing of eight PD families  Click here for file

Paper: PMC4028872
